Paper: PMC5872397 (part 4 of 7)
Source: Rummagene, which extracts columns of genes from supplementary tables. Genes are given as human symbols even where the study used another organism, and not in the table's order.

Column: 13059_2018_1420_MOESM1_ESM.xlsx-Table_S11-Unnamed_2
Caption: tissue was transplanted into mice as described previously to create patient derived xenografts (PDX) [**1**]  Tables S1-S21. (XLSX 1010 kb)
Genes (331): AARD, ABCA4, ABCB1, ABCB4, ACCS, ACOT9, ACSS1, ADAMTS1, ADAMTS20, ADAMTS3, ADAMTS9, ADCY1, ADCY8, ADGRA3, ADGRB1, ADGRB3, ADRA1A, AFAP1L2, ALDH1A3, ALDOC, AMER2, ANKS1A, ANOS1, ARFGEF3, ARHGAP28, ARK2C, ARL4D, ARRB1, ARX, ASCL1, B4GALT6, BCAN, BCHE, BEND5, BMF, BMP2, BRINP1, BRINP3, BTBD17, C11orf96, C1QTNF2, C1orf115, CABLES1, CACNA1G, CACNG3, CACNG8, CALCRL, CALN1, CAMK2B, CAMK2N1, CAMK4, CCDC80, CD82, CDH19, CDK5R1, CHN2, CHRM3, CLVS2, CMKLR1, CNKSR2, CNTFR, CNTN4, CNTNAP2, CNTNAP4, COL20A1, CPE, CPNE4, CRABP1, CRACD, CRB1, CRYM, CSGALNACT1, CTH, CTNNBIP1, CXCL14, CXXC4, CYBA, CYP27C1, CYSLTR2, CYTL1, DAPL1, DBI, DCC, DCHS2, DCT, DCX, DDAH1, DENND2A, DIO2, DLGAP1, DMRT3, DOC2B, DPP10, DUSP4, DUSP6, EDN3, EDNRB, ELAVL4, ELOVL2, ENG, ENPP3, EPHA3, EPHA7, ERBB3, ERBB4, ESRRB, ETS1, ETV5, EYA1, FBN3, FIBIN, FILIP1L, FLRT3, FMO5, FN1, FOXP2, FREM1, FREM2, GABRA4, GALC, GAS1, GAS2L3, GFRA1, GNG11, GNG2, GNG7, GNPDA1, GPD1, GPR12, GPR153, GPR37, GPR50, GRAMD4, GREB1, GRIA2, GRIA4, GRIK3, GRIN2D, GRIP2, GRM3, GRM7, GULP1, H1-0, HMCN1, HMX1, HS3ST1, HTR1F, ICA1, ID4, IGSF11, IL17RD, IL1RAP, IL1RAPL1, INPP4B, ITGA9, ITM2A, KCNA2, KCNMB2, KCTD12, KIAA1755, KIF21B, KLHL29, KLHL34, LAMP5, LDAF1, LGR6, LPAR1, LRRC4C, LRRTM3, LRRTM4, LSAMP, LTBP1, MAGEH1, MAOB, MAP1LC3A, MAP2, MAP3K1, MCHR1, MDFI, MGLL, MGMT, MINAR1, MNX1, MOXD1, MTSS1, MXI1, MYBPC1, MYO5B, NCAN, NDN, NELL2, NETO1, NFATC1, NID1, NKX2-2, NLGN3, NLRP2, NMRAL1, NMUR2, NPY, NRXN2, NSD1, NSG2, NTNG1, NTSR1, NXPH1, P2RY1, PAG1, PCDH1, PCDH17, PCDH19, PCDH7, PCDH8, PCP4, PDE3A, PDE4B, PDE5A, PDE7B, PDGFB, PDZRN4, PGBD5, PKDCC, PKIB, PLA2G4C, PLEKHH2, PLPPR4, PLXDC1, PPP1R17, PPP1R1C, PPP2R2B, PTGS1, PTH2R, PTN, PTPRM, PTPRO, QPCT, RAI2, RAPGEF5, RASD2, RASGEF1B, RASGRP1, RASL11B, RBMS3, RBP1, RCAN2, RCAN3, RGS6, RIMBP2, RIMS3, RIPPLY3, ROBO1, ROBO2, ROR2, RPRM, RTN1, RUNDC3A, RUNX1T1, RXRG, SCG3, SCGN, SERPINA1, SEZ6L, SFRP1, SHD, SHF, SHROOM2, SLC32A1, SLC4A4, SLC6A2, SLC8A1, SLITRK1, SLITRK2, SLITRK6, SNAP25, SNTG2, SORCS1, SORCS3, SOX14, SP8, SPAG6, SPARCL1, SPHKAP, SPOCK1, SPON1, SPRY1, ST3GAL1, ST3GAL5, ST6GAL1, ST6GAL2, ST8SIA3, ST8SIA4, STARD13, STC2, STMN2, STXBP6, SYP, SYT1, TBX22, TCF12, TCF4, TFAP2B, TFPI2, TIMP4, TLR4, TMEM131L, TMEM176A, TMEM176B, TMEM71, TNFAIP6, TOX, TPD52L1, TRH, TRIL, TRIM65, TRPC4, TSC22D4, TSHZ2, TUBB4A, TUSC1, UBE2QL1, UNC5C, VAV3, VGLL3, WIF1, ZEB2, ZFPM2, ZMAT4, ZNF385B, ZNF521, ZNF704, ZSWIM5

Column: 13059_2018_1420_MOESM1_ESM.xlsx-Table_S11-Unnamed_3
Caption: tissue was transplanted into mice as described previously to create patient derived xenografts (PDX) [**1**]  Tables S1-S21. (XLSX 1010 kb)
Genes (338): ACP3, ADAM19, ADAMTS15, ADCY1, ADCY8, ADCYAP1R1, AFAP1L1, AIF1L, ANLN, ANO1, APOBEC3B, APOL4, ARAP3, ARC, ARHGAP19, ARHGEF6, ARK2C, ASF1B, ASPM, ATAD2, AURKA, AURKB, B3GNT5, BAALC, BCAT1, BIRC5, BLM, BMP7, BRCA1, BRCA2, BRINP2, BRIP1, BTBD3, BUB1, BUB1B, C3AR1, CACNG4, CADM4, CAMK2B, CCNB1, CCNB2, CCNE2, CD276, CD82, CDC20, CDC25A, CDC45, CDC6, CDCA2, CDCA3, CDCA5, CDCA7, CDCA8, CDK1, CDK2, CDK6, CDKN3, CDT1, CENPA, CENPE, CENPF, CENPH, CENPI, CENPK, CENPM, CENPN, CENPU, CEP55, CHRNA9, CHST6, CHSY1, CIT, CKAP2, CKAP2L, CKS2, CLSPN, CMKLR1, CNGA3, COBL, COL22A1, COL9A3, CPNE2, CRACD, CSRNP1, CXADR, CXCR4, CYRIA, DBF4, DBI, DCC, DCX, DDIAS, DEPDC1, DEPDC1B, DHCR24, DHCR7, DIAPH3, DIPK1C, DISP3, DLGAP5, DPF3, DPP6, DRAXIN, DTL, DUSP4, DUSP5, DUSP6, E2F1, E2F7, ECSCR, ECT2, EGR1, EGR2, EMP1, ESCO2, ESPL1, ETV4, ETV5, EXO1, EZH2, F2RL3, FABP7, FAM111B, FAM181B, FANCA, FANCD2, FANCI, FBXO5, FDFT1, FJX1, FOS, FOXM1, FREM2, FRMD3, FRMD5, FSCN1, FXYD2, FXYD6, GABRQ, GABRR1, GAP43, GAS2L3, GDF15, GDPD2, GEM, GINS1, GMNN, GPD1, GPR158, GRIP2, GTSE1, H2AC20, H2AX, H2AZ1, HELLS, HES2, HEY1, HHIP, HIC1, HJURP, HMGA1, HMGA2, HMGCS1, HMMR, HNRNPA1L3, IER5, IL11, IL17RD, INSIG1, INSM1, IQGAP3, IRAK2, JAG1, KCNMA1, KCNN4, KIF11, KIF14, KIF15, KIF18B, KIF23, KIF2C, KIF5C, KLRC4-KLRK1, KNL1, KPNA2, LAMB3, LAMP5, LDLR, LMNB1, LMNB2, LPL, LRATD2, LRIG1, LRP8, LRRC10B, MAD2L1, MAP3K7CL, MCM10, MCM4, MCM5, MELK, MKI67, MMP16, MND1, MREG, MSMO1, MTUS1, MYB, MYBL2, NCAPG2, NCAPH, NCOR2, NDC80, NDE1, NEIL3, NEK2, NETO2, NOTCH1, NPM3, NPPC, NPS, NRGN, NRP2, NSD2, NT5E, NTM, NTN1, NUF2, NUP210, NUSAP1, OAF, OLIG2, ORC1, ORC6, PCDH1, PCDH19, PCLAF, PCNA, PDE4D, PDGFA, PHF19, PHGDH, PHLDA2, PIMREG, PLK1, PLK4, PMAIP1, PNP, POLA2, POLQ, POU2F3, PPARGC1B, PRAG1, PRC1, PREX1, PRR11, PTGS1, PTN, PTPRE, PTPRZ1, PTTG1, RACGAP1, RAD51, RAD51AP1, RAD54L, RAPGEF5, RASEF, RASL12, RCC2, RGMA, RGS16, RGS17, RGS2, RGS20, RGS6, RHOJ, RIMS4, RNF157, RPH3A, RPS6KA1, RRM2, S100A16, SACK1D, SAPCD2, SCD, SCML4, SDC1, SEMA3A, SEMA7A, SGO1, SH2B3, SHCBP1, SHROOM2, SKA1, SKA3, SLC18A1, SLC1A3, SLC20A1, SLC24A3, SLC27A3, SLFN11, SPAG5, SPC24, SPRED2, SPRY4, ST8SIA1, STIL, STK32B, STMN1, TACC3, TIAM1, TIMELESS, TK1, TMEM132B, TMEM132E, TMEM158, TMPO, TMSB15A, TNC, TNFAIP6, TOP2A, TPCN1, TPX2, TRAF4, TRIB1, TROAP, TSKU, TTK, TTYH1, UBALD2, UBASH3B, UBE2C, UBE2T, UHRF1, WDR62, XRCC2, ZNF93, ZWINT

Column: 13059_2018_1420_MOESM1_ESM.xlsx-Table_S11-Unnamed_4
Caption: tissue was transplanted into mice as described previously to create patient derived xenografts (PDX) [**1**]  Tables S1-S21. (XLSX 1010 kb)
Genes (228): ACAT2, ACHE, ACSL6, ADCY5, ADD2, ADGRG1, ADGRL3, AEBP1, AIF1L, AKNA, ARK2C, ASCL1, ATCAY, ATP1A3, ATP1B2, ATP2B2, ATP8A1, AZGP1, BCAN, BCAS1, BICDL1, BMP7, BRSK2, C1QL1, CA2, CACNG7, CADM2, CAMKV, CCNB1IP1, CCND2, CD70, CDH1, CDH5, CDKN1C, CELF3, CHGA, CHRD, CHRNA4, CNTFR, CNTN1, COL26A1, CPLX2, CPXM1, CRB1, CSMD1, CTNND2, DCX, DDX25, DERL3, DHCR7, DLL3, DNAJC12, DNER, DNHD1, DPF1, DPP10, DPP6, EBP, EEF1A2, EEF1D, ELAVL4, ELMO1, ELOVL6, EPHA10, EPHB1, ERBB4, F12, FABP3, FABP6, FABP7, FADS2, FAM131B, FAM181B, FAM222A, FASN, FBN2, FDFT1, FDPS, FGFBP3, FHIT, FREM2, FUT3, FUT6, FXYD6, GABRB3, GAD1, GAP43, GAREM2, GATM, GCK, GFAP, GNAO1, GNG4, GPC2, GPD1, GPM6A, GPRC5B, GRIA1, GRIA2, GSX1, HES6, HIF3A, HLA-A, HMGCR, HMGCS1, HOOK1, HOPX, IDI1, IGF2, IGSF21, INPP5D, INSIG1, KCND2, KCNH4, KHDRBS2, KLF15, KLHL32, KREMEN2, LDLR, LHX2, LINGO1, LPL, LRP8, LTBP4, LUZP2, LY6H, LYNX1, MAP2, MAPT, MAST1, MRPL55, MSMO1, MVD, MVK, MYT1, NAT16, NCAN, NCR3LG1, NDRG4, NETO1, NKAIN1, NKAIN4, NOL4, NRXN2, NSDHL, NSG2, NXPH1, OLFM2, OLIG1, OLIG2, OPCML, PEG3, PLA2G3, PLEKHB1, PLPPR1, PLXDC1, PMP2, PPFIA2, PPM1K, PRODH, PTPN5, RAB33A, RAB3A, RAB3B, RAMP2, RAPGEF4, RIMBP2, RIMS3, RNF157, RNF168, RPH3A, RPL13, RPL18A, RPL26, RPL7, RPL7A, RPL9, RPS17, RPS27, RPS27A, RPS6KL1, RPSA, RTN4RL2, RUNDC3A, SAG, SBK1, SC5D, SCN3B, SCRG1, SEMA6B, SEZ6, SEZ6L, SH2D3C, SHANK2, SHD, SLC1A2, SLC1A6, SLC30A3, SNCB, SNTG1, SOX2, SOX21, SPARCL1, SPRY1, SPTBN2, SQLE, ST18, ST8SIA1, STARD4, STMN2, STMN4, SYT13, SYT6, TENM4, TF, TLCD3B, TLE2, TLX1, TMEM97, TSPAN12, TTYH1, TUBB4A, UQCRB, VASH2, VGF, WDR86, WSCD1, ZNF853

Column: 13059_2018_1420_MOESM1_ESM.xlsx-Table_S11-Unnamed_5
Caption: tissue was transplanted into mice as described previously to create patient derived xenografts (PDX) [**1**]  Tables S1-S21. (XLSX 1010 kb)
Genes (307): ABTB2, ACSBG1, ADAMTS3, ADCYAP1R1, ADGRL2, AK4, AK5, ALDH1A2, ALDOB, APCDD1, ARHGAP11A, ASF1B, ASPM, ASRGL1, ATAD2, ATP1B2, AURKB, BAALC, BATF3, BCAN, BIRC5, BMP7, BRINP3, BUB1, BUB1B, C1QTNF2, C2orf80, CA12, CACNG4, CCNB1, CCNB2, CCND2, CD180, CD82, CDC20, CDC25A, CDC25B, CDC45, CDC6, CDCA5, CDCA7L, CDCA8, CDH4, CDH5, CDH6, CDH8, CDK1, CDKN2C, CDT1, CENPE, CENPF, CENPI, CHN2, CHRDL1, CHST2, CKAP2, CKAP2L, CKB, CKS2, CLSPN, COL20A1, CORO2B, CPNE4, CPT1A, CPVL, CSMD2, CSPG5, CSTF3, CTNND2, DAB1, DBI, DCLK2, DDAH1, DEPDC1B, DHCR24, DHFR, DIRAS2, DLGAP1, DLGAP5, DOK5, DOK7, DPP4, DPP6, DPYSL5, DRD2, DUSP4, DUSP5, DUSP6, E2F2, E2F8, ECT2, EDNRB, EEF1A2, EGFR, ELOVL2, ENPP4, ESPL1, ETV1, ETV4, ETV5, EXO1, EYA2, F3, FABP7, FAM111B, FAM131B, FAM181B, FAM184A, FAM187A, FANCI, FAT3, FGFBP3, FHL1, FNBP1, FZD7, GABRA2, GAL, GAP43, GAREM2, GAS1, GAS2L3, GATM, GCNT2, GINS1, GLDC, GLUL, GNG4, GPM6A, GRIA1, GRIA4, GRM7, GTSE1, HAPLN1, HEPACAM, HJURP, HLF, HMGB2, HOPX, HSDL2, HSPA4L, IER5, IGSF11, ILDR2, INSM1, IQGAP3, ITGA7, KCNF1, KCNIP1, KCNJ6, KCNQ2, KCTD8, KDR, KIF11, KIF14, KLHDC8A, KNL1, KNSTRN, KRT19, LHX2, LMNB1, LMO2, LPL, LRRC4B, LRRN2, MAD2L1, MAGEA1, MAGI1, MAMDC2, MAP2, MAP3K7CL, MASP1, MC4R, MCF2L, MCM10, MCM4, MEGF11, MELK, MEOX2, MEST, MKI67, MLC1, MPPED2, MT3, MYB, MYBL1, MYBL2, MYBPC1, NCALD, NCAPG, NCAPH, NDC80, NEK2, NEURL1B, NFIA, NLGN1, NLGN3, NOL4, NOVA1, NRGN, NUF2, NUSAP1, NXPH1, OTX2, PBK, PCDH17, PCLAF, PDE1A, PDE7B, PDGFC, PEG10, PIMREG, PIPOX, PLA2G3, PLA2G5, PLK1, PLK4, PLPP3, POU3F2, PPARGC1A, PPP1R14C, PPP1R1C, PRC1, PREX1, PROM1, PRR32, PSRC1, PTGS1, PTTG1, QSER1, RAB3C, RACGAP1, RAD51AP1, RASSF2, REG1A, REG1B, RGS6, RIMS4, RNF128, RNF157, ROBO2, RPL26, RPS27A, RRM1, RRM2, RTL5, S100A4, SACK1D, SALL1, SAPCD2, SCD5, SCG2, SEMA3D, SEMA6A, SERPINB2, SHC3, SHCBP1, SHROOM3, SKA1, SKA3, SLC1A2, SLC1A3, SLC25A18, SLC47A1, SLC4A4, SLC6A1, SMC2, SNCAIP, SNTG1, SOX21, SOX8, SPARCL1, SPON1, SPRY1, SPRY4, SPSB4, SSX2IP, ST8SIA5, SUB1, TACC3, THSD1, TMEM132B, TMEM158, TMEM255A, TMEM71, TMPO, TNR, TOP2A, TP53I11, TPX2, TRMT9B, TRPM3, TSPAN12, TSPAN5, TTK, TYMS, UBE2C, UBE2T, UCP2, UHRF1, USP53, VAV3, VIPR1, VSNL1, WDR62, WSCD1, ZMAT4, ZNF385D

Column: 13059_2018_1420_MOESM1_ESM.xlsx-Table_S11-Unnamed_6
Caption: tissue was transplanted into mice as described previously to create patient derived xenografts (PDX) [**1**]  Tables S1-S21. (XLSX 1010 kb)
Genes (247): ACTA2, ADAM23, ADAMTS14, ADAMTSL5, ADRA2C, AHNAK2, AHRR, AKAP12, ALDH3B1, ALPK2, ALPL, AMBN, ANKRD28, APOBEC3C, ARRDC3, ATOH8, BCAM, BCL3, BEGAIN, BHLHE40, BNC2, C16orf89, C1R, C1S, C3, CADM3, CALB2, CAMK1G, CCDC3, CCL2, CCN2, CCNG1, CD38, CD44, CD74, CDKN1A, CEBPB, CEBPD, CERT1, CFD, CFI, CGNL1, CHD5, CHGB, CHI3L2, CHIA, CHST8, CLDN11, CLSTN2, CMBL, CNNM4, CNR1, COL8A2, CPA4, CPLX1, CPZ, CREG1, CRTAC1, CRYAB, CSF1, CTSH, CYP1A1, CYP46A1, DCHS2, DHCR7, DHRS3, DKK3, DMKN, DOCK9, EFEMP1, EGF, ELOVL5, EML1, ENDOD1, EPDR1, EPHB2, ERRFI1, ESPN, FAM167A, FAM20C, FAM43A, FAS, FBLN5, FBXO32, FDXR, FGF3, FGFBP2, FOSL2, FTH1, FTL, FZD7, G0S2, G6PD, GAL, GALNT10, GALNT15, GALNT17, GALNT5, GAR1, GAS6, GBP1, GFAP, GFPT2, GFRA2, GJA3, GLDN, GLI2, GNA14, GPNMB, GPR88, GPX3, HECW2, HEG1, HGF, HMCN2, HMOX1, HPSE, HSPA4L, ICAM1, ID1, ID3, IGFBP3, IGFBP6, IL10RA, IL18R1, IL1R1, IL4R, INSIG1, ITGB4, KCNMA1, KLF9, LCN2, LEFTY2, LGALS12, LGALS3, LMCD1, LRMDA, LRRN2, LTBP4, LYNX1, LYPD1, LYST, MAP3K8, MCTP2, MICAL2, MT1M, MXRA7, MYOF, NCOA7, NFASC, NHS, NHSL3, NLRC5, NPTX1, NQO1, NSG1, ODC1, OSBP2, OXCT1, PACSIN1, PALM2AKAP2, PAMR1, PCBP3, PCLO, PCSK1N, PDE2A, PDP1, PDPN, PIEZO2, PIM1, PIR, PITPNM2, PLA2G12A, PLAAT3, PLAAT4, PLB1, PLIN2, PLPP4, PODXL, PPDPF, PPEF1, PPP1R1B, PRELP, PRIMA1, PTGDS, PTPRN, PYY, RAI14, RAMP1, RARB, RBM47, RIPOR2, RNF207, SCG2, SDC4, SDSL, SEMA3C, SERPINA3, SERPINE1, SERTAD2, SEZ6L2, SFRP4, SHISA6, SLC16A9, SLC2A5, SLC35E4, SLC3A2, SLC47A1, SLC47A2, SMAD3, SOCS3, SPOCD1, SPP1, SPRYD3, SREBF1, SRXN1, ST6GALNAC2, ST8SIA2, STK26, STXBP6, SULF1, SULT4A1, SYNJ2, SYNPO, TF, TGFA, TGFBR3, THBS1, THSD4, TKT, TMEM132C, TMEM54, TMTC1, TNFRSF1A, TPCN1, TPM1, TRPM4, UPP1, VCAM1, VDR, VGF, VIPR1, VLDLR, WARS1, YBX3, ZNF441, ZNF503

Column: 13059_2018_1420_MOESM1_ESM.xlsx-Table_S11-Unnamed_7
Caption: tissue was transplanted into mice as described previously to create patient derived xenografts (PDX) [**1**]  Tables S1-S21. (XLSX 1010 kb)
Genes (385): ABCC4, ABL2, ABTB3, ACE, ACSL1, ACTA2, ACTG2, ADAM12, ADAMTS14, ADAMTS15, ADAMTSL5, ADRA2C, AHR, AHRR, AJAP1, AKAP12, ALDH3B1, ALPK2, ANK1, ANKRD28, ANKRD34B, ANKS1B, ANPEP, ANXA2, AP1M2, AP1S3, APCDD1, APLN, APOL1, AQP3, ARHGAP36, ATF3, ATP1B1, B4GALNT3, BANK1, BCAM, BCL3, BEGAIN, BHLHE40, BMAL2, BNC2, C6orf141, CACNA1A, CACNA1C, CACNA2D3, CALD1, CARD10, CAV1, CCDC3, CCDC85B, CCDC9B, CCL2, CCL26, CCN1, CCN2, CD38, CD44, CD74, CDH13, CDKN1A, CFI, CGNL1, CHD5, CHRNA9, CHST15, CIITA, CLDN4, CNN1, CNN2, CNR1, COL14A1, COL18A1, COL1A1, COL6A2, COL8A1, COL8A2, CPA4, CPLX1, CPNE7, CPZ, CREG1, CRHBP, CRIM1, CRISPLD2, CRYAB, CTSC, CTSH, CXXC5, CYB561, CYB5R2, CYP19A1, CYP1A1, CYP1B1, DCBLD2, DGKD, DHCR7, DHRS3, DKK3, DLX3, DMKN, DOCK2, DOCK9, DRD2, DUSP5, ECM1, EDN1, EFHD2, EFNB2, EGF, EGLN3, ELN, EMILIN2, EML1, EMP1, EMP3, ENPP2, EPDR1, EPHA2, EPS8, ERRFI1, EVA1A, F2RL1, FAM107A, FAM20C, FAM43A, FASN, FBN2, FBXL2, FBXO32, FGFBP1, FHL2, FIBCD1, FLNB, FNDC4, FOSL1, FOSL2, FOXC1, FOXE1, FST, G6PD, GADD45B, GALNT10, GALNT14, GALNT15, GALNT17, GALNT5, GAS6, GBP1, GBP2, GCLM, GEM, GFAP, GFRA2, GLDN, GLIS3, GPNMB, GRPR, HACD1, HECW2, HEG1, HLA-B, HMCN2, HMGA1, HMOX1, HPSE, HS3ST3A1, HS6ST1, HSPB3, HSPB7, ID1, ID3, IGFBP6, IGFBP7, IL13RA1, IL15RA, IL1R1, IL1R2, IL4R, INA, IRF1, ITGA3, ITGA8, ITGB4, KANK2, KCNE4, KCNMA1, KDR, KRT7, KRT75, LAYN, LBH, LDLR, LGALS3, LGMN, LIF, LOX, LOXL1, LPIN1, LRRN2, LTBP2, LTF, LUM, LYPD1, LYPD6, MAL, MAP3K9, MBP, ME1, MET, MFAP5, MICAL2, MMP15, MMP19, MPP4, MSLN, MSRB3, MTUS2, MXRA7, MYADM, MYB, MYLK, MYO1C, MYO1D, MYOF, NCS1, NEBL, NEDD9, NEXN, NFASC, NFKBIA, NHERF1, NHSL3, NIBAN2, NIPAL2, NLRC5, NPTX1, NQO1, NRIP3, NT5DC1, NT5E, NTF3, NUAK2, OAF, ODC1, OLFML2A, OLFML3, OSBP2, OXCT1, P3H2, PALLD, PAM, PAX8, PCBP3, PCGF5, PCP4L1, PDE2A, PDE8B, PDP1, PDPN, PERP, PHLDA3, PIEZO1, PIM1, PIM2, PIP4K2A, PITPNM2, PLA2G12A, PLAAT4, PLAUR, PLB1, PLEKHG4, PLIN2, PLXND1, PODN, PODXL, PPEF1, PPP1R15A, PPP1R1B, PRDX6, PRIM2, PRKCB, PRR5L, PRSS23, PTGFRN, PTH1R, PTHLH, PTPRN, PTPRT, PYGL, RAI14, RAMP1, RAP1GAP2, RASSF3, RBM47, RCAN1, RDH10, RIPOR2, RPS6KA1, RRAS2, RTN4RL1, RUNX2, S100A10, S100A11, S100A2, SAMD12, SCG2, SCUBE3, SDC1, SDC2, SDC4, SEL1L3, SEMA3A, SEMA3B, SERPINE1, SERTAD2, SGCA, SGK1, SH2D5, SHROOM3, SLC16A9, SLC20A2, SLC34A2, SLC38A11, SLC39A14, SLC47A2, SLC4A11, SLC6A6, SLFN5, SMAD1, SMAD7, SMYD3, SNAI2, SNTA1, SOCS3, SOD3, SORBS2, SP6, SPINK1, SPOCD1, SPON2, SREBF1, SRPX2, SRXN1, ST6GALNAC2, ST8SIA2, STC2, STEAP3, STS, STX3, SYNC, SYNJ2, SYTL2, TAGLN, TEAD4, TFAP2C, TGFA, TGFBI, TGFBR2, TGM2, THBS1, THSD4, TIE1, TIPE3, TKT, TLL2, TMEFF2, TMEM154, TMIE, TNFRSF12A, TNFSF4, TPM1, TSPAN13, TSPAN18, TUBA4A, UAP1, UGCG, UPP1, VGF, VIPR1, VLDLR, VSNL1, WARS1, WNT1, WNT4, WNT5A

Column: 13059_2018_1420_MOESM1_ESM.xlsx-Table_S11-Unnamed_8
Caption: tissue was transplanted into mice as described previously to create patient derived xenografts (PDX) [**1**]  Tables S1-S21. (XLSX 1010 kb)
Genes (274): ABCC3, ABCC4, ACTA2, ACTC1, ACTG2, ADAM12, ADAMTS14, ADAMTS15, ADRA1D, AHNAK, AHNAK2, AKAP12, ALOX5, ALPK2, ANK1, ANKRD1, ANXA3, APCDD1L, APLNR, AQP1, ARHGEF4, ASS1, ATF3, B4GALNT1, B4GALNT3, BCAT1, BHLHE40, BMAL2, C11orf87, C1R, C6orf141, CACNA1A, CACNA1C, CACNA2D3, CARD10, CASP1, CAV1, CCL2, CCND2, CD44, CD74, CDC42EP1, CDH13, CELSR1, CFAP91, CFI, CHN1, CHRNA9, CHST15, CLDN4, CLIC6, CLXN, CNN1, COBL, COL1A1, COL4A1, COL4A2, COL4A5, COL7A1, COL8A2, COL9A2, COPZ2, CPA4, CPNE7, CPZ, CRACDL, CSRP2, CTSH, CYB5R2, CYP1B1, CYP46A1, DCBLD2, DDX11, DENND3, DGKD, DHRS3, DMKN, DOCK3, E2F7, ECEL1, EDN1, EGF, ELN, EML1, ENPP2, EPCIP, EPPK1, EPS8, EVA1C, F11R, F2RL1, FAM187A, FANCA, FAP, FBXO32, FGFR3, FIBCD1, FLRT2, FMNL2, FNDC1, FOS, FOSL1, FOSL2, GABRQ, GALNT5, GAS6, GBP1, GBP3, GDF10, GFAP, GGH, GLIPR1, GPNMB, GRB7, HAPLN3, HLA-DQA1, HLA-DQB1, HLA-DRA, HS3ST4, HTRA1, IGFBP3, IL11, IL32, IL4R, INPP5D, IRX3, ITGA3, ITGB4, ITGB7, JPH2, KAZN, KCNN4, KNTC1, KRT7, KRT80, LAYN, LIF, LIMS2, LOX, LRIG3, LRRC15, LRRC55, LRRCC1, LTBP2, LTBP4, LYPD6, MAN1C1, MBP, MCM4, ME1, MET, MFAP5, MFHAS1, MFNG, MICAL2, MLPH, MMP19, MSX2, MYBL1, MYCN, MYOF, NEBL, NEFL, NHERF1, NHSL3, NIPAL2, NKD1, NLRC5, NMU, NOX4, NR2F1, NRG1, NT5E, NTF3, NUAK1, OSBPL3, PALLD, PAMR1, PARP14, PAWR, PAX8, PCOLCE2, PDE2A, PDGFD, PDLIM1, PDPN, PFKP, PIEZO1, PITPNM2, PLAAT3, PLAUR, PLB1, PLCZ1, PLEKHG4B, PLXND1, PMAIP1, PMP22, PODXL, POLE, PPP1R1B, PRDM16, PRDX6, PRND, PRR5L, PRSS56, PSG4, PSTPIP2, PTGES, PTHLH, PTPRN, PTPRU, RALYL, RASGRP3, RIPOR3, RRAD, RUNX2, SACK1G, SALL4, SCNN1A, SCUBE2, SDC1, SDC2, SEMA3B, SERPINE1, SEZ6, SHROOM3, SIX4, SLC16A9, SLC26A7, SLC2A1, SLC34A2, SLC38A1, SLC47A2, SLC4A11, SLC7A1, SOCS3, SORBS2, SOX13, SOX21, SPINT1, SPOCD1, SPON2, STAT2, STOX1, STXBP2, SYNDIG1, SYTL2, TAGLN, TENM4, TENT5B, TEX2, TGFA, TGFBI, THBS1, TIMP3, TMEM119, TMEM132E, TMEM158, TNFAIP2, TNFRSF10C, TNNC1, TNNT1, TPM1, TRIM17, TRIM22, UGCG, VCAM1, VLDLR, WARS1, WIPF3, WNT11, WNT5A, XPR1, YBX3

Column: 13059_2018_1420_MOESM1_ESM.xlsx-Table_S11-Unnamed_9
Caption: tissue was transplanted into mice as described previously to create patient derived xenografts (PDX) [**1**]  Tables S1-S21. (XLSX 1010 kb)
Genes (351): ABCA6, ABCA8, ABCA9, ABCC3, ABI3BP, ACE, ACKR3, ACSBG1, ACTA2, ACTC1, ACTG2, ADAMTS1, ADAMTS10, ADAMTS5, ADGRD1, AHR, AHRR, AKAP6, AKR1C1, ALDH3A1, ALDH3A2, ALDH3B1, ALPK1, ALPK2, ALS2CL, AMBN, AMOTL2, ANGPT1, ANGPTL2, ANGPTL4, ANKDD1B, ANKZF1, ANOS1, ANXA13, ANXA4, AOPEP, APLN, AQP4, ARFGEF3, ARHGEF37, ARID5B, ART3, ASB5, ATOH8, ATP8B4, B4GALT1, BCL6, BGN, BMPER, BOK, BPIFB4, C1QTNF1, C1R, C1RL, C1S, C1orf198, C7orf57, CACNA1H, CALCOCO1, CAPN3, CCDC71L, CCDC80, CCDC9B, CCL3, CD44, CD74, CDC42EP1, CDH13, CDH3, CDH8, CDK15, CDK18, CEBPD, CFI, CHI3L2, CHST15, CIITA, CITED2, CLCA2, CLU, CMKLR2, CNN1, COL12A1, COL14A1, COL21A1, COL8A1, COL8A2, COMP, CORO6, CPA4, CPZ, CRYAB, CTSF, CTSH, CTSO, CUZD1, CYBRD1, CYP1B1, CYP26B1, DAB2, DCLK1, DCN, DEPTOR, DHRS3, DIPK1A, DKK2, DKK3, DLX3, DNAJB4, DST, EFEMP1, ENPP2, EPAS1, EPS8L2, EPSTI1, EPYC, ESRRG, FAM20A, FAM89A, FAP, FBXO32, FGFBP2, FGFR2, FGFR3, FHL1, FLRT2, FMN1, FSTL3, FXYD1, FXYD5, GALNT15, GALNT5, GASK1B, GBP1, GBP2, GCNT1, GDPD5, GFAP, GGT5, GLIS1, GNAI1, GPNMB, GPX3, GRB14, GREP1, GUCY1A1, GUCY1A2, GUCY1B1, H1-2, H2AC6, HACD1, HECW2, HEG1, HEPH, HMOX1, HPD, HSD17B2, HSF4, HSPB3, HSPB6, HSPB7, ID1, ID2, ID3, IFNGR1, IGFBP4, IGFN1, IL11RA, IL16, IL18R1, IL1R1, IL6R, IRAG1, IRS1, ITGA11, ITGA8, ITGBL1, JPH2, KCNB1, KCNK2, KISS1, KIT, KRT14, KRTAP7-1, LAMA3, LAMB2, LAYN, LBP, LIMCH1, LIMS2, LMO7, LMOD1, LPIN1, LRIG3, LRRN1, LRRN2, LTBP1, LTBP2, LTBP3, LTBP4, LTK, LUM, LYPD1, MAFB, MAN2C1, MASP1, MEGF6, MFAP5, MGST1, MN1, MRGPRF, MSRB3, MX2, MXRA8, MYL1, MYLK, MYO15B, MYO1D, MYOF, NABP1, NACC2, NAMPT, NANOS1, NAT16, NEBL, NEFL, NEIL1, NEXN, NIPAL2, NNMT, NPC2, NTF3, NTN4, OGFRL1, OVCH1, PALLD, PALMD, PCBP3, PDE1A, PDE1C, PDE4DIP, PDK4, PERP, PEX5L, PGF, PGGHG, PIK3IP1, PIK3R1, PLA2G4C, PLAGL1, PLEKHG4, PLSCR4, PLXNB3, PNCK, PNPLA7, PPP1R1B, PROK1, PROS1, PRSS12, PRSS23, PRTN3, PRUNE2, PTGDS, PTH1R, PTPRM, PTX3, PYGL, RABGAP1, RASGRP3, RCAN1, RDH5, RECK, RGCC, RGS11, RGS5, RIMS1, RRAS2, RSRP1, SAA1, SAMD11, SAT1, SBSPON, SCG5, SCN1A, SCPEP1, SCRG1, SEC31B, SELENOP, SEMA3B, SEMA3C, SEMA3F, SERPINE2, SERPING1, SFRP2, SLC16A9, SLC25A27, SLC25A43, SLC38A2, SLC39A8, SLC46A3, SLC47A2, SLC7A11, SLC9A9, SMAD6, SMOC2, SOD2, SOD3, SORBS2, SOX8, SPOCK1, SPTLC3, SSC5D, STAT2, STC2, STEAP2, STOM, STON1, STON2, STS, SULF2, SUN3, SVEP1, SYBU, TAGLN, TBC1D19, TDO2, TENM2, TESC, THBS1, TIMP3, TMC1, TMEM47, TMTC1, TNFSF14, TNS3, TPD52L1, TRIM29, TSHR, TSPAN32, TTLL3, TTLL7, UBA7, UNC13D, VCAM1, VDR, VGF, VGLL3, VIPR1, VSTM2L, WFDC8, WSCD2

Column: 13059_2018_1420_MOESM1_ESM.xlsx-Table_S11-Unnamed_10
Caption: tissue was transplanted into mice as described previously to create patient derived xenografts (PDX) [**1**]  Tables S1-S21. (XLSX 1010 kb)
Genes (445): ABCB4, ABCC3, ACCS, ACTA2, ACTG2, ACTN1, ADAM12, ADAMTS1, ADAMTS6, ADAMTSL1, ADAMTSL5, ADGRG6, ADM, ALDH1A2, ALPK1, ALPK2, ALS2CL, AMIGO2, AMPD3, ANGPT1, ANGPTL4, ANK3, ANKRD1, ANPEP, ANTXR2, ANXA1, ANXA10, ANXA3, AOPEP, AP1S3, ARHGAP24, ARHGAP28, ARHGAP29, ARHGAP31, ARHGEF28, ARID5B, ARLN, ATOH8, ATP2B1, ATP2B4, ATP8B4, AXL, B4GALT1, BICC1, BIRC3, BNC2, BTBD19, C1QTNF1, C1R, C1S, C3, C5orf46, C6orf141, CA9, CALD1, CARMIL1, CASP10, CAV1, CAVIN1, CCDC71L, CCDC80, CCDC9B, CCL2, CCL3, CCL7, CCN5, CD109, CD2AP, CD40, CD55, CDCP1, CDH11, CDH13, CDH8, CDK15, CEMIP, CEMIP2, CEP126, CFAP44, CFAP69, CFB, CFI, CHI3L1, CHI3L2, CHST15, CITED2, CLDN1, CLIC3, CLMP, CNN1, CNN2, COBLL1, COL12A1, COL1A1, COL1A2, COL3A1, COL4A5, COL5A1, COL5A2, COL6A3, COL7A1, CPA4, CSF1, CSF2, CSRP1, CST7, CTSS, CXCL12, CXCL6, CXCL8, CYB561A3, CYB5R2, CYP1B1, CYP26A1, CYTIP, DAB2, DCBLD1, DCBLD2, DCN, DENND2B, DHRS3, DIAPH3, DIO2, DKK1, DMKN, DOCK5, DRAM1, DSP, DST, DUSP2, EBF1, ECE1, ECHDC2, ECM1, EDIL3, EDN1, EFEMP1, EFNB2, EGF, EPAS1, EPHX4, ERCC6, EREG, ESM1, EVA1A, F3, FAM167A, FANK1, FAP, FBLIM1, FBN1, FBXO32, FCRLA, FGD6, FGF5, FHAD1, FHL2, FIBIN, FILIP1L, FLNA, FOXP1, FPR1, FRAS1, FRMD4B, FRMD6, FRRS1, FST, FSTL3, FZD7, GABRE, GALNT5, GAS6, GASK1B, GBE1, GBP1, GBP2, GBP3, GDA, GFPT2, GJA1, GLIPR1, GMFG, GNG11, GPRC5A, GRAMD2B, GREM1, GSTA1, GUCY1A1, GULP1, HAS2, HEG1, HERC4, HFE, HHIPL2, HS6ST3, HSPB7, HSPG2, HTR2A, ID3, IDO1, IGF2R, IGFBP3, IGFBP7, IKBKB, IL13RA2, IL1B, IL1R1, IL32, IL33, IL4R, IL6, IL7R, INPP4B, IRAG1, ISLR, ITGA1, ITGA11, ITGA3, ITGA4, ITGA5, ITGB2, ITGB3, ITGB5, ITGBL1, ITPR1, ITPR2, KCNK2, KCTD12, KIAA1217, KIRREL1, KLHL4, KLRD1, KRT8, KRTAP1-5, KRTAP2-3, KRTAP3-1, LAIR1, LAMB1, LAMB2, LAYN, LCP1, LFNG, LIF, LIMS2, LIPG, LMLN, LMNTD1, LMO7, LMOD1, LOX, LOXL1, LRIG3, LRRK1, LTBP1, LTBP2, LUM, LYPD6B, MAFB, MAP1A, MAP3K4, MAST4, MCHR1, MCTP2, MEDAG, MEGF6, MET, MFAP5, MGP, MGST1, MICAL2, MICAL3, MITF, MLPH, MME, MMP11, MMP12, MMP13, MMP14, MPZ, MR1, MRGPRF, MSRB3, MT1X, MT2A, MTMR11, MUC1, MX2, MXRA5, MYBL1, MYH11, MYH3, MYL12A, MYL9, MYLK, MYO1E, MYOF, NABP1, NAV3, NCEH1, NEXN, NIPAL2, NLRP10, NNMT, NPPB, NR2F1, NRP1, NT5E, NTN4, ODF2L, OLFML2A, OLFML2B, OLR1, OSBPL3, P3H2, PABPC1L, PALM2AKAP2, PALMD, PAM, PAMR1, PAPLN, PAPPA, PAWR, PDCD1LG2, PDLIM5, PDLIM7, PERP, PI3, PICALM, PIEZO2, PKD2, PLAGL1, PLAU, PLAUR, PLEKHG2, PLOD2, PLPP4, PLS3, PON2, POPDC2, POSTN, PPP3CA, PSG2, PSG5, PTGER2, PTGS2, PTHLH, PTPRM, RAB27B, RASAL2, RASGRP3, RBPMS, RGL3, RGS4, RGS5, RHBDF2, RIPOR2, RRAD, RUNX1T1, S100A11, S100A16, S100A8, SACK1H, SAMD11, SAMD9, SAMD9L, SDC4, SEC14L2, SELENOP, SEMA3A, SEMA3C, SERPINA1, SFRP4, SGK1, SIPA1L1, SLC16A3, SLC16A6, SLC2A1, SLC35D1, SLC38A10, SLC38A2, SLC39A8, SLC7A7, SLFN5, SMAD3, SMAD7, SOD2, SOST, SP100, SPINK1, SPINK6, SPOCD1, STC1, STEAP2, STING1, STK36, STK38, STK38L, STRA6, STXBP2, SULF1, SUSD5, SVEP1, SVIL, SYBU, SYT12, SYTL2, TAC1, TAGLN, TBC1D4, TCF7, TCIM, TCIRG1, TENM2, TFPI2, TGFBI, TGFBR2, TGM2, THBS1, THBS2, TIMP3, TLN2, TMEM117, TMEM255B, TMEM45A, TNC, TNFAIP3, TNFAIP8, TNFRSF11B, TNFSF10, TNFSF4, TNS3, TP63, TPBG, TPM1, TPM2, TRAF1, TRIP6, TSPAN2, UACA, USP53, VASP, VCAM1, VCL, WNT5A, YAP1

Column: 13059_2018_1420_MOESM1_ESM.xlsx-Table_S11-Unnamed_11
Caption: tissue was transplanted into mice as described previously to create patient derived xenografts (PDX) [**1**]  Tables S1-S21. (XLSX 1010 kb)
Genes (382): ABCA7, ABCB4, ABI3BP, ACAN, ACCS, ACSL5, ADAMTS10, ADAMTS16, ADAMTS6, ADAMTSL1, ADGRF5, AEBP1, AFP, AGRN, AKAP12, AKAP9, ALDH1L2, ALPK1, AMIGO2, AMT, ANGPTL2, AP1G2, AP4E1, APCDD1L, APOD, APOL1, ARHGAP28, ARHGAP4, ARSI, ATP1B1, ATP2A3, AZGP1, B3GNT7, B4GALNT3, BGN, BHLHE40, BMF, BMP1, BMP2, BNC2, BPIFB2, BTBD19, C14orf132, C1R, C1RL, C1S, C1orf87, C5orf46, CADPS, CALHM5, CAMK2A, CCDC78, CD300C, CD74, CDC42EP3, CDH11, CERCAM, CFH, CFI, CH25H, CHRDL2, CHST11, CHST15, CLSTN2, CMKLR2, CNN2, COL11A1, COL14A1, COL16A1, COL18A1, COL1A1, COL1A2, COL3A1, COL5A1, COL6A2, COL6A3, COL7A1, COL8A1, COMP, CPQ, CPT1B, CREB3L1, CRISPLD2, CRLF1, CROCC, CSAD, CSTA, CTSZ, CXCL12, CYBA, CYP2J2, DACT1, DBNDD1, DDIT4, DGKI, DHRS3, DLX5, DMKN, DMXL2, DNAH2, DUSP10, EDIL3, EFEMP1, ELN, EMILIN1, ENPP2, EPS8L2, EPYC, ERBB3, ERG, ETS2, EXTL1, F13A1, FAM114A1, FAM13C, FAP, FBN1, FCGRT, FCRLA, FGF5, FILIP1L, FKBP7, FLRT2, FMOD, FN1, FOXS1, FRMD7, FRZB, FSTL3, GABRB3, GABRE, GAD1, GDNF, GDPD5, GIPR, GJA1, GJB2, GLDN, GMFG, GPNMB, GPR17, GPRC5C, GRIK2, GRIP1, GSDMD, GUCY1A1, HAPLN3, HEPH, HIC1, HMGA2, HSF4, HSPG2, ICA1, IDUA, IFI44L, IFITM10, IGFBP6, IGSF3, IL11, IL15RA, IL1R1, IL1RAPL2, IL2RG, IL32, INHBA, INHBE, IRAG2, ISLR2, ITGA11, ITGA4, ITGA5, ITGB1, ITGB3, ITGB5, ITGB7, JPH2, KDM7A, KIAA1755, KIF26B, KIT, KLF5, KLHDC7B, KLRD1, KRT5, KRT8, KYNU, LAMB2, LGALS9, LRIG3, LRRC55, LSP1, LTBP2, LTBP3, LTBP4, MAGEC2, MAN2C1, MDFI, MDFIC, MEGF6, MELTF, MET, MFAP2, MFAP3L, MFAP5, MFGE8, MGP, MICAL2, MICALL2, MKNK1, MLPH, MME, MMP11, MMP14, MMP15, MOG, MPZL3, MSC, MST1, MX1, MX2, MXRA5, MXRA8, MYCT1, MYO15B, MYRF, MYT1L, NAALAD2, NGFR, NOTCH3, NPL, NRP2, NSG2, NTF3, NUPR1, NXF3, OAF, OLFML2B, OPCML, P2RX6, P3H1, PAPLN, PAPPA, PAPPA2, PARP12, PARP8, PCDH20, PCOLCE, PDE4DIP, PDGFB, PDGFRB, PDLIM7, PDPN, PGM5, PHLDB2, PKDCC, PKNOX2, PLA2G6, PLEKHH2, PLXDC1, PLXNB1, PLXNB3, PLXND1, PMEPA1, PODNL1, POLD4, PPEF1, PPFIA2, PPFIBP2, PRUNE2, PTGDS, PTGFR, PTPRH, PTPRM, PTPRN, RARB, RARG, RASL11B, RASL12, RASSF4, RASSF6, RBP1, RBPMS, RCN3, RGL3, RGS16, RHBDF1, RHBDF2, RNF144A, RNF150, RNF213, RNF217, RPRM, RUNX1, RUNX2, SAMD12, SCG5, SCN9A, SEL1L3, SEMA3B, SERPINA1, SERPINA5, SEZ6L2, SGCA, SGCD, SGIP1, SH3BGR, SH3TC1, SKIL, SLC15A4, SLC16A3, SLC22A15, SLC25A27, SLC7A11, SLC7A7, SLFN5, SLITRK6, SNAI2, SORBS2, SORCS2, SOX4, SP100, SPANXD, SPATA20, SPINK5, SPOCD1, SPPL2A, SPSB1, SRC, SSC5D, SSUH2, STAT2, STAT6, STC2, STING1, STK38L, STMN2, STON1, STRA6, SULF1, SULF2, SYT7, SYT8, TAGLN, TCIRG1, TENM3, TFAP2A, TGFBI, TGM2, TLR1, TMEM119, TMPRSS3, TNFAIP2, TNFRSF25, TNFRSF9, TNFSF4, TNNT1, TNS2, TNS3, TP63, TPD52L1, TPM1, TRAF1, TRIB3, TRIM29, TRIM64B, TRPM7, TSPAN11, TTLL3, TXNIP, UBA7, UNC5B, VDR, VIP, VNN2, WARS1, WNT16, WWP2, XAF1, XYLT1, YPEL2, ZBTB7C, ZNF365

Column: 13059_2018_1420_MOESM1_ESM.xlsx-Table_S12-Table_S12_Gene_promoters_whose_5fC_5caC_levels_correlate_with_TET_expression_negatively_or_positively
Caption: tissue was transplanted into mice as described previously to create patient derived xenografts (PDX) [**1**]  Tables S1-S21. (XLSX 1010 kb)
Genes (24): ARL15, CARMIL1, CCDC134, COQ8A, CYB5R1, ESCO1, FAM219A, FBF1, GYG1, HSPA6, MRPS23, NRCAM, NT5C, ORAI2, PCGF2, RSPO4, SLC22A16, SLC30A2, TBC1D4, TET1, TGIF2, THAP3, TMEM218, ZFAND1
